Paper: PMC13797492
Source: Rummagene, which extracts columns of genes from supplementary tables. Genes are given as human symbols even where the study used another organism, and not in the table's order.

Column: v1.xml-Table_1-Gene_Name
Genes (24): A1BG, A2M, AHSG, ALB, APOA1, APOA2, APOC3, AZGP1, C3, C4A, CFB, CSN1S1, CSN2, CSN3, F2, FGA, FGB, GC, KNG1, LALBA, PLG, SERPINC1, TF, TTR
